Paper: PMC10567730
Gene lists read by software from the paper's tables and supplementary files (Rummagene). Names were converted to human gene symbols, whatever the organism studied; row order is not kept.

Column: 41419_2023_6201_MOESM1_ESM.docx-0-Protein_names
Caption: experiments and PTPN23 was recovered from all four datasets (Fig. 1A and Supplementary Table **S1**)  Supplementary Figures and Tables
Genes (34): TMT1B, APLP2, CD44, ANAPC5, KRT7, PTPN23, ITGB1, KIF11, KRT18, SSBP1, NR0B1, KRT8, ITGB4, SLC12A2, PI4K2A, SPRYD7, EEA1, RAD18, AHR, PCBP1, TNFRSF1A, SCD, NCOA4, NRP1, ALDH3B1, CTSB, HIF1A, COX6B1, ABCC3, GALE, LAMA5, VAMP2, CDC42SE2, CXADR

Column: 41419_2023_6201_MOESM1_ESM.docx-0-Ensemble_Protein_ID
Caption: experiments and PTPN23 was recovered from all four datasets (Fig. 1A and Supplementary Table **S1**)  Supplementary Figures and Tables
Genes (24): PTPN23, ITGB1, APLP2, PCBP1, SCD, CDC42SE2, VAMP2, ITGB4, CTSB, KRT7, GALE, ADGRG6, KRT8, NR0B1, SPRYD7, NRP1, KIF11, SSBP1, SLC12A2, ANAPC5, ABCC3, NCOA4, LAMA5, TNFRSF1A

Column: 41419_2023_6201_MOESM1_ESM.docx-1-Protein_names
Caption: experiments and PTPN23 was recovered from all four datasets (Fig. 1A and Supplementary Table **S1**)  Supplementary Figures and Tables
Genes (82): PTPN23, YWHAZ, PTBP1, HTRA2, FAT1, YWHAE, UCHL5, PSMD11, FUNDC1, SLC30A1, MYOF, TUBB, PSMA1, VPS37C, PSMC3, ATP1B1, HSP90B1, ENO1, USP5, BIRC6, UBFD1, PRDX1, TSG101, PSMC2, HSPA8, SLC1A4, BRAP, PSMA6, CDK9, SSR4, FLRT3, SQSTM1, DHX32, YWHAQ, LBR, CPNE1, EIF3I, FLNA, GJA1, CD99L2, AMIGO2, UBE4B, STX12, RPS19, CRTAP, MPRIP, EPS15L1, TSEN34, SLC1A5, RAB10, PSMA4, SRP54, TUBB4B, RPL14, PHGDH, ERGIC3, HUWE1, AHNAK, PSMA5, HSP90AB1, RPL7A, ADRM1, CYP51A1, SOD1, MPZL1, RPN1, ITGB1, RPLP0, ATP1A1, GNG12, LSS, HIF1A, JAK1, DIP2B, OPTN, ABCC2, PRKDC, PSMA7, CTNNB1, RNF13, CDC42, MIB1

Column: 41419_2023_6201_MOESM1_ESM.docx-1-Protein_ID
Caption: experiments and PTPN23 was recovered from all four datasets (Fig. 1A and Supplementary Table **S1**)  Supplementary Figures and Tables
Genes (71): RPL14, ENO1, VIM, DHX32, DIP2B, BRAP, PSMA5, RPL7A, MIB1, CD99L2, CAVIN1, YWHAE, SQSTM1, TXNL1, PTPN23, ATP1A1, UCHL5, GJA1, UFD1, VPS37C, HUWE1, SLC30A1, UBE4B, TSEN34, BIRC6, CDC42, MPZL1, PSMD11, RNF13, RAB10, SSR4, PSMA4, SLC1A4, OPTN, PSMC2, CRTAP, MPRIP, TSG101, FAT1, PSMA7, CPNE1, ABCC2, HSPA8, USP5, RPLP0, MYOF, CDK9, SLC1A5, JAK1, TUBB4B, FLNA, SOD1, PRDX1, ITGB1, RPN1, ATP1B1, PSMC3, PSMA6, FLRT3, PSMA1, LBR, PHGDH, ERGIC3, CTNNB1, LSS, CYP51A1, YWHAQ, TUBB, STX12, RPS19, HSP90B1
